Paper: PMC3896409
Source: Rummagene, which extracts columns of genes from supplementary tables. Genes are given as human symbols even where the study used another organism, and not in the table's order.

Column: pone.0085539.s007.xlsx-Table_S1-Table_S1_Paralogous_genes_located_in_human_cromosomes_1_1p32-p36_3_and_6_6p12-p21_2_q12-q22_1
Caption: duplicated region that includes around 35 pairs of paralogous genes, which are summarized in **Table S1**  Paralogous genes located in human chromosomes 1 (1p32-p36.3) and 6 (6p12-p21.2/q12-q22.1). (XLSX)  Click here for additional data file
Genes (27): HCRTR1, ADGRB2, GPR3, CLIC4, RLF, HTR1D, FHL3, PAFAH2, LUZP1, HNRNPR, KPNA6, AKIRIN1, RRAGC, HMGCL, RCAN3, CNR2, WASF2, TRAPPC3, PTP4A2, RUNX3, PAQR7, HDAC1, GRIK3, LIN28A, SCMH1, TINAGL1, SESN2

Column: pone.0085539.s007.xlsx-Table_S1-Unnamed_5
Genes (28): HCRTR2, SESN1, HTR1E, PLA2G7, HDAC2, GPR6, PAQR8, FILIP1, SCML4, WASF1, ADGRB3, RUNX2, SYNCRIP, RRAGD, HTR1B, HMGCLL1, CNR1, LIN28B, RCAN2, GRIK2, TRAPPC3L, PTP4A1, KPNA5, CLIC5, ZNF292, TINAG, AKIRIN2, FHL5
